Paper: PMC11492950
Source: Rummagene, which extracts columns of genes from supplementary tables. Genes are given as human symbols even where the study used another organism, and not in the table's order.

Column: fneur-15-1466075.nxml-Table_1-Gene
Genes (9): KCNA2, KCNH1, KCNH5, KCNQ3, KCNQ2, KCND2, KCNA1, KCNC1, KCNB1
